Paper: PMC9421069
Source: Rummagene, which extracts columns of genes from supplementary tables. Genes are given as human symbols even where the study used another organism, and not in the table's order.

Column: fgene-13-939585.nxml--ID
Caption: duck with genomic mutations that are related to amino acid metabolic and lipid-related functions (**Table 1**)  The upregulated differentially expressed genes with genetic variations in LW duck shown to have functions involved in amino acid metabolic and lipid-related functions (p < 0.05)ARRDC3CASTOR2CTHGLULPLA2G6PLIN2SGPL1SIRT7SLC7A6
Genes (9): CASTOR2, CTH, GLUL, PLIN2, SIRT7, PLA2G6, SLC7A6, SGPL1, ARRDC3

Column: Table5.XLSX-All-gene_name
Caption: Click here for additional data file
Genes (548): CASP8, MRS2, COL15A1, KPNA6, CASP10, ADA2, RSL1D1, NDUFAF6, MYO18B, WDR41, LRRC39, MYBBP1A, ANGPTL4, EIF4G1, CEP85, VASH2, ACTN2, SYPL2, SMARCC1, POLR3E, DDOST, FBXO30, UFD1, FAIM, FAHD1, UTP18, POPDC1, TEX10, SDCBP, UBFD1, RNF19B, RLIM, BOC, GNA13, DNPEP, ALS2CL, ZBTB17, ACER2, VPS37B, SGPL1, LEPROT, NFXL1, TMEM161B, ZNF711, CCDC12, BUD31, CCDC117, SERPIND1, SMTNL2, DCUN1D4, ATG14, NLE1, MIDN, HEATR1, MYOM2, FKBP5, AGL, SLC16A3, PCYT2, JPT2, SLC9D1, ASPN, TTC38, ACTA1, WDR7, MGST3, SLC27A1, AIDA, LUM, OSR1, MAT2A, GTF2F2, CLDN5, GABRG2, MYOM1, RBBP6, ZNF438, PCYT1B, DIMT1, CBLB, CASTOR2, GABARAPL1, HK1, INKA2, GMEB1, SAP130, GLUL, ANXA5, CORO1B, TGIF1, TTC19, GSTO1, SETD5, MTDH, TMLHE, RMI1, SEMA5A, RERGL, MC5R, SLC7A6, DNAJC6, DLST, P2RX1, OLFML3, RHAG, NRIP1, BCKDHB, THYN1, SPARC, ZMYND19, SLC6A4, PRKAA2, DPYSL3, NRAP, WDFY3, MYH2, ARHGDIB, PPP2R5E, DMXL1, SIAH1, MYO18A, AFF1, ENPP4, UBE2D1, PRPF39, ATP11C, ULK1, PCNA, SRP9, TUBGCP2, OGN, GJC1, NFIB, NOC4L, RECQL, ASMTL, PITPNM1, VAMP8, MAPK1IP1L, TMEM161A, LSM14B, SMPX, ENPP2, EIF4ENIF1, VPS41, GPR162, DMAC2L, FNIP2, PDCD4, TFCP2, TLK2, FSD2, ERP29, PDGFRB, CYP46A1, OSBPL5, PRRC2B, ARL2BP, TSC22D2, USP14, PDP1, BCAR1, DENND2C, RINT1, GPBP1, NFIL3, CIAO2B, C1QTNF2, NUDT2, RBFOX2, MARK3, C7, CAPG, GANAB, ASPH, NVL, GUCY1B1, OLFML2B, TFG, CYP2D6, RASL12, NR4A2, PDLIM5, PAX7, RAB1A, COX7A2, OXSM, RFC3, TAX1BP1, UBE4B, ASB10, SMIM12, SRF, MTF1, SLC20A2, DPH1, FANCI, PLPP1, FBLN5, PELI1, HAPSTR1, TLE4, NABP1, XPNPEP1, SUCO, EIF4E, CHORDC1, GCC2, WFDC1, VIPR2, GALNT15, DSN1, TXN, DYNC1H1, NFE2L1, LIG3, AOX1, FER, HEMK2, MMP23B, GKAP1, PTRHD1, LRCH1, RNF130, TXNL1, SLC43A3, LDB3, HECTD1, TPI1, TNNI2, MTCL1, LRRC28, MCM4, ZC3H14, MTHFSD, MARCKS, ANKRD11, NEGR1, SLC23A2, WDR26, SMCHD1, IMPG2, SHLD1, NKTR, PLEKHB2, MMD, MXRA8, DCN, COL6A2, JPT1, MPP7, SINHCAF, ZDHHC9, PSMD1, NFYA, TBC1D9B, MKX, DNAJB6, TPX2, SLC25A19, CRYZ, RIPOR1, GPRC5B, TMCC2, CPTP, EXTL3, OPTN, BTG2, USP19, SMARCA5, SRSF4, RBM5, MDN1, RRP9, GNG12, TELO2, NUDT6, FGF7, DNASE2B, ODF2, EFEMP1, UBQLN1, HDAC9, INIP, BMP5, RAB12, SLC25A4, ARRDC3, PHF20L1, RAPGEF2, KIAA0930, ADD3, KIZ, UBA3, BACH1, MAP1LC3A, CMTM7, RUBCN, SGK1, PGM1, WASF3, IL6ST, PPL, MFSD2A, RBBP7, RARA, ACSS3, TLE3, C1QTNF5, PDPK1, SRPX, CLIP2, NDUFS4, BCL9L, GGACT, PLCB1, AGO3, COL6A3, DCUN1D2, POSTN, CTPS1, TBX18, FRMD3, PTGES3L, ACTC1, HHATL, CYP27A1, NDUFAF4, CLASP1, CTSK, FAM135A, CPEB2, HES4, HAUS6, ZHX1, ATP6V1A, TMEM179B, SRP54, SMYD1, LHFPL6, SRRD, CCT2, APLN, TRIM63, CEBPZ, CTH, MSS51, RWDD1, COX5A, RPL3L, CHRND, RIF1, PSMC6, ADIPOQ, EZH2, HACD1, HDAC1, OGA, NUP50, HSPA9, AP4E1, PLCXD2, PLIN2, PRDM2, PIGX, CDH11, RCSD1, HYAL3, FBXO40, RBM33, ATP6V0D1, HACD2, SAXO1, NKRF, HABP4, CREM, PTGFRN, UCK2, ZCRB1, CCDC92B, PTGES, PDE1B, MCRS1, CETN3, UBL7, ZZEF1, PLA2G12A, ANKRD49, MMP2, POLR1A, NAMPT, AGTPBP1, FKBP3, GIT2, SFR1, ECRG4, NAT10, ANKRD46, EXOC7, RPS8, ADPRHL1, MAP3K7, DCLK1, DLK1, GYPC, AGO1, ALDH5A1, BIN1, BEND6, TNRC6B, BUB1, EDNRA, ZNF217, MAP2K3, YDJC, RETREG1, CAPN6, CREG1, CARHSP1, EFNA1, PPP2R5A, VCP, EDN1, PSMA5, NASP, SEPHS1, ADRM1, HIVEP1, TSSC4, SLC30A9, MAP3K4, FBXL18, ATIC, UST, ALDH1A3, NRGN, PAPOLA, COTL1, ALKBH8, KLHL40, ANXA6, PIP5K1B, OLFML1, KLHL42, RBX1, ALG6, STOX1, LNPEP, EDC3, ERC1, FBXO25, TRABD, PODN, SLC44A3, SSPN, BLTP2, RGS19, ACAP2, PTPN3, CD82, KLHDC10, PLA2G6, FSBP, DCLK2, RHEB, SLC35A5, NRP1, FUCA2, ANKH, TNRC6A, IGF2, SPRED1, ATG16L1, IFT57, SNX10, SCAF11, FAM241A, PSMD6, COL5A2, CLCN3, TRAPPC9, RAPSN, AP1B1, ANO5, FJX1, PTGS1, KCTD5, RPA2, COMMD8, WSB1, SLC25A39, SWAP70, LRRC8D, MGA, TNNC2, FKBP9, FARSB, C1QTNF7, EXOSC3, PSMB2, APOBEC2, TPPP3, LRRC58, RPL38, FHL1, ULK2, LAMA4, NKD1, MAP3K15, PPP6R3, ESYT2, IDNK, TMEM177, TCAP, SCAMP3, CASQ2, MSTO1, IER5, UBE2H, ANO6, FRS3, LDHA, MAN1C1, NAA25, WDR3, URI1, ABHD5, CHRDL1, TFRC, BAZ2B, CLEC3B, CACNA2D1, RHOBTB2, THSD4, EFNB2, PRKAR2B, C21orf91, UBQLN4, ARF4, GDNF, ZFAND2A, KBTBD12, TP63, VPS50, CDIP1, MCF2, SIRT7, VAT1

Column: Table3.XLSX-Table_S3a-geneNames
Caption: Click here for additional data file
Genes (550): ADPRHL1, IFT57, BAZ2B, TUBGCP2, HACD1, GLUL, GIT2, EIF4E, RNF19B, CASTOR2, TSC22D2, COL6A2, MMD, MGA, CDH11, NFE2L1, RHOBTB2, ALDH1A3, PLEKHB2, IL6ST, CLCN3, ADIPOQ, RPL38, MAP3K4, AOX1, CHRDL1, NAT10, TPI1, PSMD1, AIDA, ULK1, DMXL1, TNRC6A, PLCXD2, BMP5, ARHGDIB, SMYD1, CASP10, CACNA2D1, AP1B1, CHORDC1, ZNF217, NUDT2, ABHD5, DDOST, CCDC12, RRP9, GNA13, MIDN, EDN1, TELO2, SRP9, PLA2G6, OSR1, RMI1, HK1, TNNI2, PSMB2, BUB1, SYPL2, CDIP1, EFNB2, DCN, SLC16A3, VPS37B, FBXO30, INIP, GKAP1, NFIL3, GNG12, GUCY1B1, ADA2, RINT1, NFYA, AFF1, TMLHE, HDAC9, BOC, FAHD1, ATP6V0D1, PTGS1, LEPROT, SCAF11, PLIN2, RAB1A, EXOSC3, LRRC58, OSBPL5, WDR26, RBX1, STOX1, XPNPEP1, SRP54, GPBP1, CYP27A1, HEATR1, FKBP9, CASQ2, EXTL3, UBE2D1, CREM, NAA25, DPH1, MYBBP1A, SLC25A39, WASF3, MYOM1, TFG, RBM33, TMEM161B, MAN1C1, TRABD, MMP2, CMTM7, EIF4G1, FBXL18, BCL9L, HDAC1, FANCI, TXNL1, BCKDHB, CD82, TBX18, ZCRB1, THYN1, SWAP70, OLFML2B, AGTPBP1, RLIM, GDNF, LUM, LRRC8D, RBM5, CETN3, DNASE2B, ECRG4, PODN, RARA, FKBP3, ZNF711, ATG16L1, RBFOX2, PLA2G12A, ERP29, DPYSL3, NVL, CEP85, RPS8, DMAC2L, CTH, RCSD1, UBE2H, TSSC4, SLC30A9, FUCA2, COX7A2, DNAJC6, TTC19, FJX1, TRAPPC9, KBTBD12, TPX2, PLCB1, VCP, OLFML3, CIAO2B, NKTR, VAMP8, CAPG, LHFPL6, FAM241A, HIVEP1, UBFD1, SPARC, ATP11C, PDE1B, BTG2, MTDH, COL6A3, TBC1D9B, SCAMP3, SLC7A6, RECQL, MTF1, MSS51, IMPG2, PCNA, GMEB1, PSMA5, CCDC117, ADD3, CYP46A1, PDCD4, TMCC2, PTRHD1, TNRC6B, CEBPZ, SPRED1, FSD2, SEMA5A, FRMD3, FRS3, PTPN3, CLEC3B, MFSD2A, SRSF4, ANGPTL4, ERC1, BEND6, FER, BCAR1, MXRA8, IDNK, POSTN, P2RX1, AGL, KPNA6, EFEMP1, NR4A2, GABRG2, USP19, WDR7, RSL1D1, DCUN1D4, RGS19, DLST, CASP8, SEPTIN12, RERGL, CLIP2, OGN, DYNC1H1, SMCHD1, ARL2BP, ADRM1, SLC27A1, NDUFS4, GSTO1, CCDC92B, EFNA1, NLE1, THSD4, C1QTNF2, SLC23A2, SLC35A5, UTP18, ODF2, CPEB2, BIN1, MAT2A, GANAB, CHRND, CYP2D6, OGA, RFC3, MCRS1, NABP1, ANKH, NRP1, ANO6, CPTP, SLC43A3, GPR162, AGO3, PLPP1, PELI1, LRRC39, PTGES3L, NASP, SMPX, HAUS6, FGF7, ALDH5A1, ENPP2, PSMD6, ACSS3, RAPSN, FBLN5, OPTN, RPL3L, SFR1, C21orf91, PAPOLA, CCT2, CTPS1, TGIF1, VIPR2, RWDD1, MSTO1, INKA2, LSM14B, MARCKS, ZFAND2A, MTCL1, UBQLN4, PRKAR2B, GCC2, PPP2R5A, KCTD5, POLR3E, SAP130, TAX1BP1, NRIP1, RPA2, PPL, DNPEP, SDCBP, UCK2, CBLB, COL15A1, LNPEP, SLC25A4, FAM135A, APLN, KLHL42, SEPHS1, COL5A2, HAPSTR1, SLC9D1, LDB3, ZDHHC9, DLK1, TLE3, RAPGEF2, AGO1, MAP3K7, RUBCN, GPRC5B, EZH2, GTF2F2, ACTC1, SIRT7, NUDT6, OLFML1, AP4E1, HSPA9, TMEM161A, TLK2, MARK3, WDR3, ZC3H14, ATIC, SMARCA5, VASH2, SSPN, NOC4L, GGACT, SGPL1, HABP4, YDJC, PIGX, TTC38, PIP5K1B, DIMT1, PSMC6, GALNT15, RHAG, KLHL40, UBE4B, OXSM, LRRC28, ENPP4, NFIB, TPPP3, CTSK, MDN1, ARRDC3, WDR41, PRKAA2, ANO5, SLC44A3, NKD1, CREG1, ASPH, ARF4, ACAP2, PTGFRN, SGK1, KIAA0930, NDUFAF4, MMP23B, ATP6V1A, FKBP5, TXN, SMIM12, ALKBH8, RNF130, SERPIND1, MC5R, SMARCC1, MTHFSD, ACTN2, RBBP7, MPP7, ZMYND19, ZZEF1, COTL1, POPDC1, RASL12, GJC1, ANXA5, ANKRD49, KIZ, GYPC, SRRD, GABARAPL1, SETD5, JPT2, MAP2K3, FBXO40, ALS2CL, ZBTB17, MAPK1IP1L, SINHCAF, ANKRD46, NEGR1, TLE4, CAPN6, UST, MCM4, NFXL1, LDHA, URI1, MYOM2, POLR1A, IGF2, CARHSP1, WDFY3, FGL2, TFCP2, ALG6, VPS41, SLC6A4, UBL7, FNIP2, DSN1, C1QTNF5, NRGN, PDPK1, PHF20L1, DCLK2, BLTP2, TCAP, SLC20A2, ASMTL, TMEM177, RIF1, HACD2, MGST3, RAB12, FHL1, SUCO, C7, PRPF39, HYAL3, PRRC2B, EIF4ENIF1, PPP6R3, PDGFRB, ACTA1, IER5, TEX10, PDP1, PCYT1B, ANXA6, HES4, VAT1, ACER2, MKX, WSB1, FAIM, SNX10, VPS50, SIAH1, RBBP6, UBQLN1, MYO18B, DNAJB6, HEMK2, WFDC1, UFD1, FBXO25, RHEB, MYO18A, SLC25A19, MRS2, APOBEC2, JPT1, CLASP1, MYH2, ZHX1, SRF, EXOC7, COX5A, DENND2C, ESYT2, SHLD1, RIPOR1, KLHDC10, NUP50, TMEM179B, HECTD1, MAP3K15, ZNF438, BACH1, UBA3, DCUN1D2, TRIM63, NKRF, ASPN, NAMPT, PAX7, ULK2, SMTNL2, MAP1LC3A, SRPX, ATG14, PDLIM5, LRCH1, SAXO1, C1QTNF7, TFRC, PGM1, PRDM2, PTGES, COMMD8, CORO1B, MCF2, CLDN5, RETREG1, USP14, FARSB, EDNRA, FSBP, DCLK1, TP63, NRAP, PPP2R5E, PITPNM1, NDUFAF6, LIG3, CRYZ, BUD31, PCYT2, TNNC2, LAMA4, HHATL, ASB10, EDC3, ANKRD11

Column: Table3.XLSX-Table_S3c-ID
Caption: Click here for additional data file
Genes (137): RAB1A, COL5A2, MTF1, ATP6V0D1, MYO18A, SLC27A1, FKBP5, VASH2, ECRG4, TRAPPC9, DDOST, CTH, FAM135A, UBL7, APLN, RIPOR1, CASTOR2, SLC7A6, NAMPT, GLUL, PCYT2, SLC9D1, FUCA2, HAUS6, WSB1, NKTR, IL6ST, ANXA6, NUDT2, PSMC6, HES4, FBXL18, CPTP, PLA2G6, RGS19, SCAF11, ARRDC3, BUD31, CAPN6, CETN3, CLASP1, DNASE2B, FJX1, C1QTNF5, MGA, MAP3K4, COL15A1, CBLB, HDAC9, RRP9, TLE3, C7, FARSB, KPNA6, MCM4, PLIN2, MCRS1, SIRT7, CAPG, RBFOX2, COL6A3, PIP5K1B, USP19, FAM241A, SPRED1, CD82, PAX7, PLEKHB2, RLIM, TLE4, MYO18B, AGO3, UBE2H, SLC35A5, NKD1, CEP85, RPS8, AP1B1, PELI1, WDR7, LEPROT, FAHD1, BLTP2, CHRND, SRF, PDGFRB, TMEM161A, NEGR1, SWAP70, UBQLN1, ALDH1A3, OLFML2B, COX7A2, PDCD4, SIAH1, ANKRD11, DNAJC6, KBTBD12, PTGFRN, SLC6A4, IDNK, ATP11C, SMARCC1, RASL12, TMEM177, SNX10, BMP5, SGPL1, BCL9L, TXNL1, NRP1, MDN1, TMLHE, CREG1, PIGX, ZNF711, COL6A2, TPX2, MAPK1IP1L, ACER2, TRIM63, CLEC3B, ZDHHC9, RUBCN, ANXA5, HK1, AFF1, ACTC1, SLC20A2, ERP29, SLC43A3, PSMD6, HHATL, NDUFAF6, GPBP1, ATG14, PTPN3
